Gene lists read by software from the paper's tables and supplementary files (Rummagene). Names were converted to human gene symbols, whatever the organism studied; row order is not kept.

Genes (12): BGLAP, BMP2, CCL2, CTSK, DMP1, FGF23, GAPDH, MMP9, RUNX2, SOST, TNFRSF11B, TNFSF11
Column: mmc1.docx-0-Gene

Paper: PMC11979395
